Source: Rummagene, which extracts columns of genes from supplementary tables. Genes are given as human symbols even where the study used another organism, and not in the table's order.

Genes (23): BIRC3 CASP1 CCL5 CCL8 COP1 CTC1 CXCL10 GBP3 GBP4 GBP5 GCH1 IDO1 IFIT2 LTA4H MOB3B OAT PDCD4 PLXNC1 RNF170 RUNX1 SACK1G SLC39A8 STAC
Column: EJI-46-167.nxml--Gene_symbol
Caption: pre‐miR led to differential expression of 67 genes of which six were up‐ and 6**1**  Top 20 up‐ and downregulated gene transcripts in MDDCs transfected with miR‐650 pre‐miRDownregulated transcriptsCXCL10IFIT2GCH1CCL8FCGR1A|FCGR1BBIRC3PDCD4INDOLTA4HPLXNC1GBP5CCL5COP1RNF170GBP3GBP4OMA1|DAB1CASP1SLC39A8OATUpregulated transcriptsOR52K3PSTACMOBKL2BRUNX1C17orf68FAM83G

Paper: PMC4738369
